Paper: PMC7214433
Gene lists read by software from the paper's tables and supplementary files (Rummagene). Names were converted to human gene symbols, whatever the organism studied; row order is not kept.

Column: 41467_2020_16174_MOESM8_ESM.xlsx-Supplementary_Table_5-Unnamed_1; 41467_2020_16174_MOESM7_ESM.xlsx-Supplementary_Table_4-Unnamed_1
Caption: Supplementary Data 5
Genes (679): AEBP2, AFF4, AIRE, ALX3, ARHGAP35, ARNT, ARNT2, ATF2, ATF4, ATF6B, ATOH1, BACH1, BARX1, BATF3, BBX, BCL6, BCL6B, BHLHA15, BHLHE23, BMAL1, BMAL2, BOLA1, BOLA2-SMG1P6, CBLL2, CDX2, CDX4, CEBPE, CEBPG, CLOCK, CPXCR1, CRAMP1, CREB1, CREB3, CREB3L1, CREB3L2, CREB3L4, CREB5, CREBRF, CRX, CTCF, CTCFL, CXXC1, DACH2, DLX1, DLX3, DLX4, DLX5, DMRT1, DMRTC2, DMTF1, DPF1, DPF2, E2F2, E2F6, E2F8, E4F1, EBF1, EBF3, EGR1, EGR2, EGR3, EHF, ELF1, ELF2, ELF4, ELF5, ELK1, ELK3, ELK4, ERF, ERG, ESR1, ESR2, ESRRG, ETS1, ETV1, ETV4, ETV5, ETV6, ETV7, EZH1, EZH2, FAM170A, FLI1, FOS, FOSL1, FOSL2, FOXA3, FOXD4, FOXD4L6, FOXI1, FOXJ1, FOXJ2, FOXM1, FOXN2, FOXN3, FOXN4, FOXO3, FOXP1, FOXP2, FOXP3, FOXP4, FOXR1, FOXR2, FOXS1, GABPB1, GATA1, GATA2, GBX2, GCM1, GCM2, GMEB1, GRHL1, GRHL2, GRHL3, GSC, HES2, HES6, HEY1, HEY2, HEYL, HIF1A, HLF, HLX, HMBOX1, HMGA1, HMX2, HNF4A, HOXA1, HOXA10, HOXA2, HOXA5, HOXA6, HOXA9, HOXB1, HOXB13, HOXB5, HOXC10, HOXC4, HOXC8, HOXC9, HOXD10, HOXD12, HOXD3, HOXD4, HSF1, HSF2, HSF5, HSFY1, ID2, ID3, IFI16, IKZF1, IKZF2, IKZF3, IKZF5, IRF2, IRF3, IRF4, IRF5, IRF8, IRF9, IRX4, ISX, JUNB, KCMF1, KLF12, KLF15, KLF3, KLF4, KLF6, KLF7, KRABD5, LCOR, LEF1, LHX4, LHX6, LHX8, LHX9, LMX1B, MAEL, MAFB, MAFF, MAFK, MAX, MAZ, MEF2A, MEF2D, MEIS2, MEOX1, MEOX2, MESP2, MIER1, MIER2, MITF, MKX, MLX, MSX2, MXD4, MYB, MYBL1, MYF6, MYOD1, MYPOP, MYRF, MYT1, MZF1, NANOGP8, NEUROD1, NEUROD2, NEUROD4, NEUROG1, NFATC1, NFATC3, NFE2, NFE2L1, NFE2L2, NFE2L3, NFIB, NFIL3, NFKB1, NFYA, NFYC, NHLH1, NHLH2, NKRF, NKX2-3, NPAS1, NPAS2, NR0B1, NR0B2, NR1D2, NR1H3, NR1H4, NR1I2, NR1I3, NR2C1, NR2C2, NR2E1, NR2E3, NR3C1, NR4A1, NR5A1, NR5A2, NRF1, OLIG3, ONECUT1, OSR2, OTX1, OTX2, OVOL1, OVOL2, PATZ1, PAX4, PAX7, PAX8, PBX3, PBX4, PCGF6, PHB2, PHF20, PITX1, PITX2, PKNOX1, PLEK, POU2F1, POU2F2, POU4F3, POU5F1, POU5F2, POU6F1, PPARA, PPARD, PPARG, PRDM14, PRDM15, PRDM4, PRDM5, PREB, RARA, RARB, RARG, RBAK, RBPJ, RC3H2, RCOR2, RCOR3, REL, RELA, RELB, RFX3, RFX4, RFX5, RFX6, RFXANK, RORC, RUNX1, RUNX3, RXRG, SATB1, SATB2, SETBP1, SIM2, SIX1, SIX2, SMAD1, SMAD2, SMAD3, SMAD4, SMAD5, SMAD9, SNAI1, SNAI2, SNAI3, SOHLH1, SOX10, SOX12, SOX14, SOX15, SOX2, SOX5, SOX8, SP100, SP2, SP4, SP6, SPDEF, SPIC, SREBF1, STAT1, STAT2, STAT3, STAT4, STAT5A, STAT5B, STAT6, TADA2B, TAL2, TBX15, TBX18, TBX20, TBX22, TCF12, TCF19, TCF23, TCF25, TCF4, TCF7L1, TCF7L2, TEAD1, TEAD2, TEAD4, TEF, TERF1, TFAP2A, TFAP4, TFCP2, TFDP2, TFDP3, TFEB, TGIF1, TGIF2LX, THAP10, THAP11, THAP12, THAP4, THAP7, THAP8, THRB, TLX3, TOX2, TOX4, TP53, TP63, TPRX1, TRPS1, TSC22D1, TSC22D3, TSC22D4, TSHZ3, UNKL, VAX2, VDR, VENTX, VSX1, VSX2, WT1, ZBED1, ZBED2, ZBED4, ZBTB10, ZBTB12, ZBTB14, ZBTB18, ZBTB20, ZBTB21, ZBTB24, ZBTB25, ZBTB26, ZBTB32, ZBTB35, ZBTB37, ZBTB38, ZBTB39, ZBTB4, ZBTB42, ZBTB43, ZBTB44, ZBTB47, ZBTB48, ZBTB49, ZBTB6, ZBTB7B, ZBTB9, ZC3H11A, ZFHX2, ZFHX3, ZFP2, ZFP28, ZFP3, ZFP36L1, ZFP37, ZFP57, ZFP69B, ZFP82, ZFYVE26, ZIC1, ZIC3, ZIK1, ZIM2, ZIM3, ZKSCAN1, ZKSCAN2, ZKSCAN4, ZKSCAN5, ZKSCAN8, ZMAT1, ZMAT3, ZNF10, ZNF101, ZNF112, ZNF114, ZNF132, ZNF133, ZNF134, ZNF136, ZNF140, ZNF146, ZNF148, ZNF155, ZNF16, ZNF165, ZNF169, ZNF174, ZNF175, ZNF18, ZNF180, ZNF181, ZNF184, ZNF189, ZNF19, ZNF195, ZNF2, ZNF200, ZNF202, ZNF211, ZNF212, ZNF213, ZNF214, ZNF215, ZNF217, ZNF219, ZNF221, ZNF223, ZNF224, ZNF225, ZNF227, ZNF23, ZNF230, ZNF232, ZNF24, ZNF248, ZNF25, ZNF250, ZNF253, ZNF254, ZNF256, ZNF257, ZNF26, ZNF260, ZNF263, ZNF264, ZNF266, ZNF267, ZNF268, ZNF273, ZNF274, ZNF276, ZNF277, ZNF280A, ZNF280C, ZNF281, ZNF285, ZNF286A, ZNF287, ZNF296, ZNF3, ZNF30, ZNF300, ZNF302, ZNF311, ZNF317, ZNF32, ZNF320, ZNF322, ZNF324, ZNF329, ZNF331, ZNF333, ZNF33A, ZNF34, ZNF341, ZNF345, ZNF346, ZNF35, ZNF350, ZNF354A, ZNF354C, ZNF366, ZNF37A, ZNF394, ZNF396, ZNF397, ZNF398, ZNF404, ZNF41, ZNF410, ZNF414, ZNF415, ZNF416, ZNF418, ZNF419, ZNF420, ZNF426, ZNF428, ZNF431, ZNF433, ZNF436, ZNF438, ZNF44, ZNF449, ZNF451, ZNF454, ZNF460, ZNF461, ZNF462, ZNF467, ZNF473, ZNF483, ZNF484, ZNF485, ZNF488, ZNF490, ZNF491, ZNF501, ZNF502, ZNF511, ZNF512, ZNF513, ZNF517, ZNF518A, ZNF519, ZNF524, ZNF529, ZNF530, ZNF532, ZNF543, ZNF544, ZNF546, ZNF548, ZNF549, ZNF550, ZNF554, ZNF555, ZNF556, ZNF558, ZNF559, ZNF561, ZNF562, ZNF563, ZNF571, ZNF572, ZNF574, ZNF582, ZNF583, ZNF585A, ZNF586, ZNF587, ZNF593, ZNF595, ZNF596, ZNF597, ZNF599, ZNF610, ZNF616, ZNF619, ZNF621, ZNF624, ZNF625, ZNF626, ZNF641, ZNF653, ZNF655, ZNF658, ZNF660, ZNF662, ZNF667, ZNF669, ZNF670, ZNF672, ZNF677, ZNF678, ZNF680, ZNF689, ZNF692, ZNF701, ZNF704, ZNF705D, ZNF706, ZNF707, ZNF71, ZNF718, ZNF726, ZNF74, ZNF75A, ZNF75D, ZNF76, ZNF764, ZNF768, ZNF77, ZNF770, ZNF774, ZNF776, ZNF777, ZNF778, ZNF784, ZNF785, ZNF786, ZNF79, ZNF790, ZNF791, ZNF792, ZNF8, ZNF800, ZNF804B, ZNF816, ZNF829, ZNF830, ZNF837, ZNF843, ZNF846, ZNF85, ZNF92, ZNF98, ZNF99, ZSCAN1, ZSCAN16, ZSCAN2, ZSCAN20, ZSCAN21, ZSCAN22, ZSCAN25, ZSCAN26, ZSCAN29, ZSCAN32, ZSCAN5A, ZSCAN9, ZUP1, ZXDC

Column: 41467_2020_16174_MOESM11_ESM.xlsx-Supplementary_Table_8-ORF_Capture-Seq_as_a_versatile_method_for_targeted_identification_of_full-length_isoforms; 41467_2020_16174_MOESM10_ESM.xlsx-Supplementary_Table_7-ORF_Capture-Seq_as_a_versatile_method_for_targeted_identification_of_full-length_isoforms
Caption: Supplementary Data 8
Genes (760): AEBP2, AFF4, AHRR, AIRE, ALX3, ARHGAP35, ARNT, ARNT2, ASCL4, ATF2, ATF4, ATF6, ATF6B, ATMIN, ATOH1, BACH1, BARX1, BATF3, BBX, BCL6, BCL6B, BHLHA15, BHLHE23, BMAL1, BMAL2, BOLA1, BOLA2-SMG1P6, CAMTA2, CARHSP1, CBFB, CBLL2, CDX1, CDX2, CDX4, CEBPE, CEBPG, CLOCK, CPXCR1, CRAMP1, CREB1, CREB3, CREB3L1, CREB3L2, CREB3L4, CREB5, CREBRF, CRX, CTCF, CTCFL, CXXC1, DACH2, DDIT3, DLX1, DLX3, DLX4, DLX5, DLX6, DMRT1, DMRTB1, DMRTC2, DMTF1, DNAJC2, DPF1, DPF2, DR1, E2F2, E2F3, E2F6, E2F8, E4F1, EBF1, EBF3, EGR1, EGR2, EGR3, EHF, ELF1, ELF2, ELF4, ELF5, ELK1, ELK3, ELK4, EN1, ERF, ERG, ESR1, ESR2, ESRRB, ESRRG, ETS1, ETV1, ETV4, ETV5, ETV6, ETV7, EZH1, EZH2, FAM170A, FERD3L, FLI1, FOS, FOSL1, FOSL2, FOXA3, FOXD3, FOXD4, FOXD4L4, FOXD4L6, FOXI1, FOXJ1, FOXJ2, FOXM1, FOXN2, FOXN3, FOXN4, FOXO3, FOXP1, FOXP2, FOXP3, FOXP4, FOXR1, FOXR2, FOXS1, GABPB1, GATA1, GATA2, GATA3, GBX2, GCM1, GCM2, GMEB1, GRHL1, GRHL2, GRHL3, GSC, HAND2, HES2, HES6, HESX1, HEY1, HEY2, HEYL, HIF1A, HLF, HLX, HMBOX1, HMGA1, HMX2, HNF4A, HOPX, HOXA1, HOXA10, HOXA2, HOXA5, HOXA6, HOXA9, HOXB1, HOXB13, HOXB5, HOXB6, HOXB7, HOXC10, HOXC4, HOXC8, HOXC9, HOXD10, HOXD11, HOXD12, HOXD13, HOXD3, HOXD4, HSF1, HSF2, HSF5, HSFY1, ID2, ID3, IFI16, IKZF1, IKZF2, IKZF3, IKZF5, IRF2, IRF3, IRF4, IRF5, IRF8, IRF9, IRX4, ISX, JUNB, KCMF1, KLF12, KLF15, KLF3, KLF4, KLF6, KLF7, KRABD5, LCOR, LEF1, LHX4, LHX6, LHX8, LHX9, LMX1A, LMX1B, MAEL, MAFB, MAFF, MAFG, MAFK, MAX, MAZ, MECOM, MEF2A, MEF2D, MEIS2, MEOX1, MEOX2, MESP2, MIER1, MIER2, MITF, MKX, MLX, MLXIP, MSC, MSX2, MXD1, MXD3, MXD4, MXI1, MYB, MYBL1, MYCL, MYF6, MYOD1, MYOG, MYPOP, MYRF, MYT1, MZF1, NANOGP8, NCOA3, NEUROD1, NEUROD2, NEUROD4, NEUROG1, NEUROG3, NFATC1, NFATC3, NFE2, NFE2L1, NFE2L2, NFE2L3, NFIB, NFIL3, NFKB1, NFYA, NFYC, NHLH1, NHLH2, NKRF, NKX2-3, NKX2-5, NPAS1, NPAS2, NPAS3, NR0B1, NR0B2, NR1D2, NR1H3, NR1H4, NR1I2, NR1I3, NR2C1, NR2C2, NR2E1, NR2E3, NR3C1, NR4A1, NR5A1, NR5A2, NRF1, OLIG3, ONECUT1, OSR2, OTX1, OTX2, OVOL1, OVOL2, PATZ1, PAX4, PAX7, PAX8, PBX3, PBX4, PCGF6, PGR, PHB2, PHF20, PITX1, PITX2, PKNOX1, PLEK, POU2F1, POU2F2, POU4F3, POU5F1, POU5F2, POU6F1, PPARA, PPARD, PPARG, PRDM1, PRDM14, PRDM15, PRDM4, PRDM5, PRDM7, PREB, RARA, RARB, RARG, RBAK, RBPJ, RC3H2, RCOR2, RCOR3, REL, RELA, RELB, REPIN1, RERE, RFX3, RFX4, RFX5, RFX6, RFXANK, RORC, RREB1, RUNX1, RUNX3, RXRG, SALL2, SALL4, SATB1, SATB2, SETBP1, SIM2, SIX1, SIX2, SLC30A9, SMAD1, SMAD2, SMAD3, SMAD4, SMAD5, SMAD9, SNAI1, SNAI2, SNAI3, SOHLH1, SOHLH2, SOX10, SOX12, SOX14, SOX15, SOX2, SOX5, SOX8, SP100, SP2, SP4, SP6, SPDEF, SPIC, SREBF1, STAT1, STAT2, STAT3, STAT4, STAT5A, STAT5B, STAT6, TADA2B, TAL2, TBX15, TBX18, TBX20, TBX22, TCF12, TCF19, TCF23, TCF25, TCF4, TCF7L1, TCF7L2, TEAD1, TEAD2, TEAD4, TEF, TERF1, TFAP2A, TFAP4, TFCP2, TFDP2, TFDP3, TFEB, TGIF1, TGIF2, TGIF2LX, TGIF2LY, THAP1, THAP10, THAP11, THAP12, THAP2, THAP4, THAP6, THAP7, THAP8, THRB, TLX3, TOX2, TOX4, TP53, TP63, TPRX1, TRPS1, TSC22D1, TSC22D3, TSC22D4, TSHZ3, TUT4, TWIST2, UNKL, VAX2, VDR, VENTX, VSX1, VSX2, WT1, ZBED1, ZBED2, ZBED4, ZBTB10, ZBTB12, ZBTB14, ZBTB18, ZBTB20, ZBTB21, ZBTB24, ZBTB25, ZBTB26, ZBTB32, ZBTB35, ZBTB37, ZBTB38, ZBTB39, ZBTB4, ZBTB42, ZBTB43, ZBTB44, ZBTB47, ZBTB48, ZBTB49, ZBTB6, ZBTB7B, ZBTB9, ZC3H11A, ZFHX2, ZFHX3, ZFP2, ZFP28, ZFP3, ZFP36L1, ZFP37, ZFP57, ZFP69B, ZFP82, ZFYVE26, ZIC1, ZIC3, ZIK1, ZIM2, ZIM3, ZKSCAN1, ZKSCAN2, ZKSCAN4, ZKSCAN5, ZKSCAN8, ZMAT1, ZMAT2, ZMAT3, ZMAT4, ZNF10, ZNF101, ZNF112, ZNF114, ZNF132, ZNF133, ZNF134, ZNF136, ZNF138, ZNF140, ZNF146, ZNF148, ZNF155, ZNF16, ZNF165, ZNF169, ZNF174, ZNF175, ZNF18, ZNF180, ZNF181, ZNF184, ZNF189, ZNF19, ZNF195, ZNF2, ZNF200, ZNF202, ZNF211, ZNF212, ZNF213, ZNF214, ZNF215, ZNF217, ZNF219, ZNF22, ZNF221, ZNF223, ZNF224, ZNF225, ZNF227, ZNF23, ZNF230, ZNF232, ZNF24, ZNF248, ZNF25, ZNF250, ZNF253, ZNF254, ZNF256, ZNF257, ZNF26, ZNF260, ZNF263, ZNF264, ZNF266, ZNF267, ZNF268, ZNF273, ZNF274, ZNF276, ZNF277, ZNF280A, ZNF280C, ZNF281, ZNF285, ZNF286A, ZNF287, ZNF296, ZNF3, ZNF30, ZNF300, ZNF302, ZNF311, ZNF317, ZNF32, ZNF320, ZNF322, ZNF324, ZNF324B, ZNF329, ZNF331, ZNF333, ZNF33A, ZNF34, ZNF341, ZNF345, ZNF346, ZNF35, ZNF350, ZNF354A, ZNF354C, ZNF366, ZNF37A, ZNF385C, ZNF394, ZNF396, ZNF397, ZNF398, ZNF404, ZNF41, ZNF410, ZNF414, ZNF415, ZNF416, ZNF418, ZNF419, ZNF420, ZNF423, ZNF426, ZNF428, ZNF431, ZNF433, ZNF436, ZNF438, ZNF44, ZNF449, ZNF451, ZNF454, ZNF460, ZNF461, ZNF462, ZNF467, ZNF468, ZNF473, ZNF483, ZNF484, ZNF485, ZNF488, ZNF490, ZNF491, ZNF492, ZNF501, ZNF502, ZNF511, ZNF512, ZNF513, ZNF517, ZNF518A, ZNF519, ZNF524, ZNF529, ZNF530, ZNF532, ZNF540, ZNF543, ZNF544, ZNF546, ZNF548, ZNF549, ZNF550, ZNF554, ZNF555, ZNF556, ZNF558, ZNF559, ZNF561, ZNF562, ZNF563, ZNF571, ZNF572, ZNF574, ZNF576, ZNF577, ZNF581, ZNF582, ZNF583, ZNF585A, ZNF586, ZNF587, ZNF589, ZNF593, ZNF595, ZNF596, ZNF597, ZNF599, ZNF607, ZNF610, ZNF611, ZNF616, ZNF619, ZNF621, ZNF624, ZNF625, ZNF626, ZNF641, ZNF653, ZNF655, ZNF658, ZNF660, ZNF662, ZNF667, ZNF669, ZNF670, ZNF672, ZNF674, ZNF677, ZNF678, ZNF680, ZNF684, ZNF688, ZNF689, ZNF69, ZNF692, ZNF695, ZNF701, ZNF704, ZNF705D, ZNF706, ZNF707, ZNF71, ZNF718, ZNF726, ZNF74, ZNF747, ZNF75A, ZNF75D, ZNF76, ZNF764, ZNF768, ZNF77, ZNF770, ZNF774, ZNF776, ZNF777, ZNF778, ZNF784, ZNF785, ZNF786, ZNF79, ZNF790, ZNF791, ZNF792, ZNF8, ZNF800, ZNF804B, ZNF816, ZNF829, ZNF830, ZNF837, ZNF843, ZNF846, ZNF85, ZNF92, ZNF98, ZNF99, ZSCAN1, ZSCAN16, ZSCAN2, ZSCAN20, ZSCAN21, ZSCAN22, ZSCAN25, ZSCAN26, ZSCAN29, ZSCAN31, ZSCAN32, ZSCAN5A, ZSCAN9, ZUP1, ZXDC

Column: 41467_2020_16174_MOESM14_ESM.xlsx-Supplementary_Table_11-Unnamed_1
Caption: Supplementary Data 11
Genes (536): AEBP2, ARHGAP35, ARNT, ARNT2, ATF2, ATF4, ATF6, ATF6B, BACH1, BBX, BCL6, BMAL1, BOLA1, BOLA2-SMG1P6, CAMTA2, CARHSP1, CBFB, CEBPG, CLOCK, CPXCR1, CREB1, CREB3, CREB3L1, CREB3L2, CREB3L4, CREB5, CREBRF, CTCF, CTCFL, CXXC1, DACH2, DDIT3, DLX1, DLX5, DLX6, DMRTB1, DMRTC2, DMTF1, DNAJC2, DPF1, DPF2, DR1, E2F3, E2F6, E2F8, E4F1, EGR1, EGR2, EHF, ELF1, ELF2, ELF4, ELK1, ELK3, ELK4, ERF, ERG, ESRRG, ETS1, ETV1, ETV4, ETV5, ETV6, ETV7, EZH1, EZH2, FLI1, FOS, FOSL2, FOXA3, FOXM1, FOXN2, FOXN3, FOXN4, FOXO3, FOXP1, FOXP2, FOXR1, GABPB1, GATA1, GATA2, GMEB1, GRHL1, HAND2, HESX1, HEY1, HEY2, HEYL, HIF1A, HLF, HMBOX1, HMGA1, HNF4A, HOPX, HOXA10, HOXB13, HOXC10, HOXC8, HSF1, HSF2, ID2, ID3, IFI16, IKZF2, IKZF3, IKZF5, IRF2, IRF3, IRF5, JUNB, KCMF1, KLF12, KLF3, KLF6, KLF7, KRABD5, LCOR, LEF1, LHX6, LHX8, MAEL, MAFF, MAFG, MAX, MAZ, MEF2A, MEF2D, MEIS2, MEOX1, MEOX2, MIER1, MIER2, MITF, MLX, MXD1, MXD4, MXI1, MYBL1, MYF6, MYOG, MYRF, NCOA3, NEUROD1, NFATC1, NFATC3, NFE2, NFE2L1, NFE2L2, NFE2L3, NFIB, NFIL3, NFKB1, NFYA, NFYC, NKRF, NPAS2, NR0B1, NR0B2, NR1D2, NR1H3, NR1H4, NR1I2, NR1I3, NR2C1, NR2C2, NR3C1, NR4A1, NR5A2, NRF1, OSR2, OTX1, OVOL1, PAX8, PBX3, PHF20, PITX2, PKNOX1, PLEK, POU2F1, POU2F2, POU5F2, POU6F1, PPARA, PPARD, PPARG, PRDM1, PRDM4, PRDM5, PREB, RARA, RARB, RARG, RBPJ, RC3H2, RCOR3, REL, RELA, RELB, RERE, RFX3, RFX4, RFX5, RFX6, RFXANK, RORC, RREB1, RXRG, SALL2, SALL4, SATB1, SETBP1, SIX1, SLC30A9, SMAD1, SMAD2, SMAD3, SMAD4, SMAD5, SMAD9, SNAI1, SNAI2, SNAI3, SOHLH1, SOHLH2, SOX12, SOX15, SOX8, SP100, SP2, SP4, STAT1, STAT3, STAT4, STAT5A, STAT5B, STAT6, TBX15, TBX22, TCF12, TCF19, TCF25, TCF4, TCF7L2, TEAD1, TEAD2, TEAD4, TEF, TERF1, TFAP4, TFCP2, TFDP2, TFDP3, TFEB, TGIF1, TGIF2LX, TGIF2LY, THAP1, THAP10, THAP11, THAP12, THAP2, THAP4, THAP6, THAP7, THAP8, THRB, TOX2, TOX4, TP53, TP63, TRPS1, TSC22D1, TSC22D3, TSC22D4, TSHZ3, UNKL, VDR, WT1, ZBED1, ZBED2, ZBED4, ZBTB14, ZBTB18, ZBTB20, ZBTB21, ZBTB24, ZBTB25, ZBTB26, ZBTB32, ZBTB35, ZBTB37, ZBTB38, ZBTB39, ZBTB4, ZBTB43, ZBTB44, ZBTB48, ZBTB49, ZBTB6, ZBTB7B, ZBTB9, ZC3H11A, ZFHX3, ZFP2, ZFP3, ZFP36L1, ZFP37, ZFP57, ZFP69B, ZFP82, ZIK1, ZIM2, ZKSCAN1, ZKSCAN4, ZKSCAN5, ZMAT1, ZMAT2, ZMAT3, ZMAT4, ZNF10, ZNF101, ZNF112, ZNF114, ZNF132, ZNF133, ZNF134, ZNF136, ZNF138, ZNF140, ZNF146, ZNF148, ZNF155, ZNF16, ZNF165, ZNF169, ZNF174, ZNF175, ZNF18, ZNF180, ZNF181, ZNF184, ZNF189, ZNF19, ZNF195, ZNF2, ZNF200, ZNF202, ZNF211, ZNF212, ZNF214, ZNF215, ZNF217, ZNF22, ZNF221, ZNF223, ZNF224, ZNF225, ZNF227, ZNF23, ZNF230, ZNF232, ZNF24, ZNF248, ZNF250, ZNF253, ZNF254, ZNF256, ZNF257, ZNF26, ZNF260, ZNF263, ZNF264, ZNF266, ZNF267, ZNF268, ZNF273, ZNF274, ZNF276, ZNF277, ZNF280C, ZNF281, ZNF285, ZNF287, ZNF3, ZNF30, ZNF300, ZNF302, ZNF311, ZNF317, ZNF32, ZNF320, ZNF324, ZNF324B, ZNF329, ZNF331, ZNF333, ZNF33A, ZNF34, ZNF341, ZNF345, ZNF346, ZNF35, ZNF350, ZNF354A, ZNF366, ZNF394, ZNF396, ZNF397, ZNF41, ZNF410, ZNF414, ZNF415, ZNF416, ZNF418, ZNF419, ZNF420, ZNF426, ZNF428, ZNF431, ZNF433, ZNF436, ZNF438, ZNF44, ZNF449, ZNF451, ZNF454, ZNF460, ZNF461, ZNF462, ZNF473, ZNF483, ZNF484, ZNF485, ZNF488, ZNF490, ZNF491, ZNF492, ZNF501, ZNF502, ZNF512, ZNF513, ZNF518A, ZNF519, ZNF529, ZNF532, ZNF543, ZNF544, ZNF546, ZNF548, ZNF550, ZNF554, ZNF555, ZNF556, ZNF559, ZNF561, ZNF562, ZNF563, ZNF571, ZNF572, ZNF574, ZNF576, ZNF577, ZNF581, ZNF582, ZNF583, ZNF585A, ZNF586, ZNF587, ZNF593, ZNF595, ZNF596, ZNF597, ZNF599, ZNF610, ZNF619, ZNF621, ZNF624, ZNF626, ZNF641, ZNF655, ZNF660, ZNF667, ZNF669, ZNF670, ZNF677, ZNF680, ZNF684, ZNF688, ZNF689, ZNF69, ZNF692, ZNF695, ZNF701, ZNF704, ZNF706, ZNF707, ZNF71, ZNF718, ZNF726, ZNF747, ZNF75A, ZNF75D, ZNF76, ZNF768, ZNF77, ZNF770, ZNF774, ZNF776, ZNF778, ZNF786, ZNF79, ZNF791, ZNF792, ZNF8, ZNF800, ZNF816, ZNF829, ZNF830, ZNF846, ZNF85, ZNF92, ZNF98, ZSCAN1, ZSCAN16, ZSCAN2, ZSCAN20, ZSCAN21, ZSCAN22, ZSCAN25, ZSCAN26, ZSCAN29, ZSCAN31, ZSCAN32, ZSCAN5A, ZSCAN9, ZXDC
